Gene lists read by software from the paper's tables and supplementary files (Rummagene). Names were converted to human gene symbols, whatever the organism studied; row order is not kept.

Genes (9): SCN8A SCN10A SCN4A SCN1A SCN3A SCN11A SCN5A SCN9A SCN2A
Column: fphar-02-00070.nxml--Gene
Caption: identified that vary in tissue distribution, structure, biophysical properties, and sensitivity to neurotoxins (Table **1**)  Gene location and distribution of Na channels α subunits in subpopulations of DRG sensory neuronsSCN1ASCN2ASCN3ASCN4ASCN5ASCN8ASCN9ASCN10ASCN11A

Paper: PMC3221288
